Paper: PMC9046276 (part 1 of 2)
Gene lists read by software from the paper's tables and supplementary files (Rummagene). Names were converted to human gene symbols, whatever the organism studied; row order is not kept.

Column: 41467_2022_29910_MOESM4_ESM.xlsx-Common_HiChIP_targets-Gene_symbol
Caption: We then used Hi-ChIP profiles to define the direct target genes of each EWSR**1**  Supplementary Data 1
Genes (1579): AAK1, AAMDC, AATF, ABCB4, ABCC5, ABHD10, ABHD13, ABHD6, ABT1, ABTB2, ACACA, ACAP3, ACCS, ACKR3, ACOT9, ACSL1, ACSL3, ACSS1, ACTR3B, ACTRT3, ADAM9, ADAMTS1, ADAMTS6, ADCK5, ADGRD1, ADGRG1, ADGRG6, ADIPOR2, ADNP, ADO, ADRB2, AEBP2, AFDN, AFMID, AGAP3, AGPAT5, AGPS, AGTPBP1, AHCTF1, AHCYL1, AIDA, AIFM1, AIG1, AKAP12, AKAP3, ALG2, ALG8, ALKBH3, ALS2, ALX1, AMOTL1, AMZ2, ANAPC1, ANKHD1, ANKRD13C, ANKRD23, ANKRD28, ANKRD36, ANKRD37, ANKRD39, ANKRD54, ANKRD6, ANP32B, ANXA4, AP1S2, AP3D1, APIP, APLF, APMAP, APOLD1, APOO, APP, ARAP1, ARFIP1, ARHGAP21, ARHGEF12, ARHGEF7, ARID1B, ARID5B, ARL5A, ARL6IP1, ARL6IP5, ARLN, ARPC1A, ARSG, ARSK, ARV1, ASB3, ASB9, ASH2L, ATAD2, ATAD3A, ATE1, ATF1, ATF3, ATF4, ATG10, ATG16L2, ATG5, ATOSA, ATOX1, ATP1A1, ATP1B3, ATP2C1, ATP5F1C, ATP5F1E, ATP5PF, ATP6V0A1, ATP6V0E1, ATP6V1A, ATP6V1E1, ATP8A1, ATXN1, ATXN7L3B, AUH, AURKAIP1, AVL9, AVPI1, B3GAT3, B3GNT5, BACE2, BAG3, BAG4, BAHCC1, BANP, BAZ2B, BBS5, BBS9, BCDIN3D, BCL2, BCL2L1, BCL2L13, BCLAF1, BEX3, BFAR, BIN3, BIVM, BLOC1S6, BLTP3B, BOD1, BORA, BORCS5, BPHL, BRAF, BRAT1, BRCA2, BROX, BRWD1, BSDC1, BTBD3, BTG1, BTG3, BTN2A1, BTN2A2, BTN3A1, BTN3A2, BTN3A3, BUD31, BZW1, C10orf67, C11orf96, C11orf98, C15orf40, C17orf58, C19orf12, C1orf198, C21orf58, C3orf52, C6orf52, C6orf62, CABLES1, CAGE1, CALD1, CALU, CANX, CAPRIN1, CAPRIN2, CAPZA2, CASP2, CASP8, CAST, CAT, CBR1, CBR3, CBR4, CBX4, CBY1, CCDC148, CCDC71L, CCDC77, CCND1, CCNG1, CCNL1, CCR7, CCT6A, CD44, CD46, CD99L2, CDC16, CDC27, CDC42EP3, CDCA7L, CDH19, CDK1, CDK13, CDK5RAP2, CDKAL1, CDKN1B, CDKN2C, CDYL, CEBPZ, CELF2, CENPK, CENPL, CENPU, CENPW, CEP128, CEP152, CEP170, CEP41, CEP89, CERS4, CFAP298, CFAP97, CFLAR, CHAF1B, CHAMP1, CHCHD2, CHCHD3, CHCHD5, CHD9, CHST10, CHTOP, CIAO1, CINP, CIT, CITED2, CKLF, CKS1B, CKS2, CLCN3, CLDN11, CLDN12, CLDN14, CLDN20, CLEC12B, CLEC2B, CLEC9A, CLIP4, CLK1, CLPB, CLPX, CLTRN, CMTM3, CNDP2, CNKSR3, CNOT2, CNP, CNST, COA6, COASY, COG2, COL11A1, COL19A1, COMMD3, COPB1, COPS2, COPS3, COPS4, COPS5, COPS8, COQ8A, CORO1C, COX7A2, COX7B, COXFA4, CPEB2, CPEB4, CPPED1, CPT1A, CRADD, CRCP, CREB3L2, CREBL2, CREBRF, CREM, CROT, CRYL1, CSKMT, CSNK1A1, CSNK1E, CSPP1, CSRNP1, CSRP2, CSTF2T, CTH, CTNNA1, CTPS1, CTSZ, CUL2, CUL4A, CUX1, CWC15, CXCL12, CXorf58, CYP2U1, CYP4V2, DAB2, DARS2, DAZAP1, DBF4, DCDC2, DCP1B, DCPH1, DCPS, DCT, DCTN5, DCTN6, DCUN1D2, DCUN1D3, DDHD2, DDX11, DDX17, DDX47, DEDD, DENND2B, DEPDC1B, DEPDC4, DEPTOR, DERL1, DHRS12, DHX29, DHX36, DHX58, DHX8, DIP2A, DIP2B, DIP2C, DIPK1C, DIPK2A, DIS3, DLGAP5, DMC1, DMD, DMTF1, DNAI4, DNAJA4, DNAJB4, DNAJC1, DNAJC15, DNAJC25, DNAJC7, DNMBP, DOT1L, DPH3, DPM1, DRC8, DRC9, DSEL, DTL, DTWD1, DUSP1, DUSP10, DUSP16, DUSP22, DUSP4, E2F3, E2F7, EAPP, ECT2, EDNRB, EEF2K, EFCAB6, EGR1, EHMT1, EID1, EIF1, EIF1B, EIF2AK2, EIF2S3, EIF3A, EIF3B, EIF3E, EIF3I, EIF3L, EIF4EBP1, EIF4H, ELAVL1, ELF2, ELL2, ELP2, ELP3, EMC2, EML6, ENKUR, ENO1, ENOPH1, ENTPD6, ERBIN, ERC1, ERCC4, ERCC5, ERCC6L2, ERF, ERFE, ERGIC2, ERI2, ERLEC1, ERN1, ERP44, ESR1, ESRRG, ETF1, ETNK1, ETV5, ETV6, EVA1C, EXT1, EYA1, FAAP24, FABP5, FABP7, FADD, FAM133B, FAM149A, FAM167B, FAM186A, FAM217B, FAM227A, FAM227B, FAM229B, FAM3C, FAM50B, FAM53B, FAR2, FARP1, FARSB, FAT1, FBXL3, FBXL7, FBXO11, FBXO16, FBXO31, FBXO38, FBXO48, FBXO5, FBXO7, FBXW11, FBXW7, FDFT1, FEM1C, FERRY3, FGF9, FGFR1, FGFR1OP2, FHOD3, FIGN, FKBP14, FKBP9, FLACC1, FNDC3A, FNDC3B, FOXK1, FOXN2, FOXO1, FOXP2, FRY, FSAF1, FSD1L, FSTL1, FUBP1, FUT8, FYN, FZD3, G3BP1, GAB2, GABARAPL1, GABPA, GABPB1, GADD45B, GALK2, GALNT2, GANAB, GART, GAS1, GAS2L3, GCNT2, GDF9, GEMIN8, GEN1, GET1, GET1-SH3BGR, GFOD1, GGA1, GGCT, GGNBP2, GHDC, GJB2, GLA, GLI3, GLOD4, GNA12, GNAQ, GNAS, GNG7, GNPAT, GOLGA4, GOLT1B, GORASP1, GOT1, GPAT3, GPR108, GPR150, GPR19, GPRC5A, GPRC5B, GRHPR, GRK5, GRPEL2, GSK3B, GSN, GSPT1, GSTK1, GTF2A1, GTF2E1, GTF2H1, GTF2H5, GTF2I, GTF2IRD1, GTPBP1, GTPBP4, GULP1, GUSB, GYG1, GZF1, H1-2, H1-3, H1-4, H1-5, H2AC11, H2AC12, H2AC13, H2AC14, H2AC15, H2AC16, H2AC17, H2AC4, H2AC6, H2AC7, H2AC8, H2BC11, H2BC12, H2BC13, H2BC14, H2BC15, H2BC17, H2BC3, H2BC5, H2BC9, H3C1, H3C10, H3C11, H3C12, H3C2, H3C3, H3C6, H3C7, H3C8, H4C1, H4C11, H4C12, H4C13, H4C2, H4C3, H4C5, H4C6, H4C8, H4C9, HACD3, HAS2, HBP1, HCCS, HDAC4, HEBP1, HEG1, HERPUD1, HEY2, HFE, HIF1A, HINT3, HIVEP1, HIVEP2, HLCS, HLTF, HMCN1, HMG20A, HMG20B, HMGN1, HMGN4, HMMR, HNMT, HNRNPA3, HNRNPDL, HNRNPF, HNRNPH1, HNRNPH2, HNRNPUL2, HPS1, HPS3, HPS5, HS1BP3, HSD17B1, HSD17B12, HSDL2, HSF2, HSF2BP, HSP90AA1, HSPA4L, HSPA8, HSPA9, HSPB1, HSPH1, HUS1, HYCC2, ICE1, ID1, ID2, ID4, IDH3A, IDI1, IDO1, IFI35, IFNAR1, IFNGR1, IFT56, IFT70A, IFT80, IFT88, IGDCC4, IGF2BP2, IGF2BP3, IGF2R, IL17B, IL6R, IL6ST, ILKAP, IMP4, ING3, INTS10, INTS13, INTS14, INTS4, INTS6, INTS7, INVS, IPO8, IQCK, IREB2, IRF2BP2, IRF4, IRGQ, IRS2, IRX3, IRX5, IRX6, ISCA1, ISCU, ITFG2, ITGB8, ITPK1, ITPKB, IVNS1ABP, JADE1, JAG1, JARID2, JHY, JMJD1C, JMJD6, JOSD1, KANK1, KANSL3, KBTBD11, KBTBD2, KCMF1, KCNAB2, KCTD7, KCTD8, KDM4D, KDM5A, KDSR, KHDRBS3, KIF25, KIN, KLF12, KLF4, KLF6, KLF9, KLHDC10, KLHDC4, KLHL15, KLHL42, KLHL9, KMT2C, KMT2E, KNOP1, KPNA2, KPNA3, KPNB1, KYNU, LACTB, LAMP1, LARP4, LATS2, LBHD1, LCA5, LCA5L, LCK, LCP1, LDAH, LDHA, LDHB, LDLRAD3, LEKR1, LEPR, LEPROT, LEPROTL1, LETM2, LGALS3, LGALS3BP, LHFPL2, LIAT1, LIG4, LIMS1, LIN54, LITAF, LMBRD1, LMCD1, LMLN, LMNB1, LMNB2, LMNTD1, LMO4, LOC102724428, LOC102724594, LOXL4, LPIN1, LRCH3, LRPPRC, LRRC40, LRRC4C, LRRC58, LRRC63, LRRFIP1, LRRTM2, LSG1, LSM1, LSM5, LSM7, LTO1, LUC7L2, LYPD3, LYPLAL1, LYRM1, LYRM2, LYSET, LZTS1, MAD1L1, MAFK, MAGI2, MAGOHB, MAGT1, MALSU1, MALT1, MAML3, MAP1LC3B, MAP2K7, MAP3K14, MAPK1IP1L, MAPKAP1, MARCHF7, MARVELD1, MAST4, MAT2B, MATR3, MBP, MBTPS2, MCM2, MCM3AP, MCPH1, MDFIC, MDH2, MDM4, MED7, MEF2C, MEGF10, MEIS1, MERTK, MET, METTL14, METTL16, METTL23, MFSD11, MGAM2, MGAT5B, MGST2, MID1, MIER1, MIMS2, MIPEP, MIPOL1, MITF, MKKS, MKLN1, MKS1, MLPH, MMP16, MMS19, MN1, MND1, MNT, MOAP1, MOBP, MOCS3, MOK, MORC3, MORF4L2, MPC1, MRGPRX3, MRM2, MRM3, MRPL13, MRPL18, MRPL20, MRPL32, MRPL39, MRPL57, MRPS17, MRPS33, MRPS35, MRS2, MSH6, MSI2, MTA2, MTAP, MTBP, MTFP1, MTHFD1L, MTHFSD, MTO1, MTREX, MTRF1L, MX1, MXI1, MYC, MYCBP2, MYL12B, MYLIP, MYNN, MZT1, MZT2B, N4BP1, N4BP2L2, NAA15, NAA35, NAA50, NAGLU, NAMPT, NAP1L4, NAPEPLD, NARS1, NAT10, NAV2, NAXD, NCAPH, NCKAP5L, NCOA7, NDUFA7, NDUFA9, NDUFAF7, NDUFB3, NDUFB4, NDUFC1, NDUFC2, NDUFV3, NEDD4L, NEDD9, NEK3, NELFA, NELFCD, NFE2L2, NFIL3, NHSL1, NIF3L1, NIPSNAP2, NIPSNAP3A, NKIRAS2, NLGN1, NLK, NLN, NOL11, NOL7, NPEPPS, NQO2, NR4A2, NRP2, NSD2, NSD3, NSMAF, NSMCE2, NT5C3A, NT5DC2, NUDCD2, NUDT1, NUDT15, NUDT19, NUP153, NUP42, NUP50, OAZ1, OCA2, ODC1, ONECUT1, ORC2, ORC5, OSBPL11, OSBPL8, OSBPL9, OSTC, OXNAD1, OXR1, PABIR1, PAFAH1B1, PAIP2, PAK1IP1, PALB2, PANK3, PARN, PARP1, PARP11, PARP8, PARVB, PAXBP1, PBK, PBX3, PCID2, PCM1, PCMT1, PCNT, PCYOX1L, PDAP1, PDCL3, PDE10A, PDE3A, PDE4B, PDE4D, PDHX, PDLIM3, PDXDC1, PDXP, PEAK1, PEBP1, PELI1, PEMT, PERP, PEX1, PFDN1, PGAM1, PHC3, PHF21B, PHIP, PHLDA1, PHLPP1, PHTF2, PIBF1, PICK1, PIGA, PIGC, PIGP, PIK3R1, PIK3R4, PINLYP, PIP4K2A, PIR, PKIB, PKNOX1, PKP4, PLA2G6, PLAAT1, PLAT, PLD1, PLEKHA8, PLEKHH3, PLEKHJ1, PLK1, PLK2, PLOD2, PLP1, PLPP5, PNN, POGLUT2, POLR1B, POLR1F, POLR2G, POLR3A, POR, PPA1, PPARGC1A, PPFIBP1, PPHLN1, PPIL3, PPM1B, PPP1CB, PPP1R12A, PPP1R15B, PPP1R21, PPP1R3B, PPP1R42, PPP2R5E, PPWD1, PRCD, PRDM15, PRDM5, PRDX3, PRELID3B, PREP, PRH1, PRICKLE2, PRKAB1, PRKAR1A, PRKCI, PRKCQ, PRMT2, PRP4K, PRPSAP1, PRTFDC1, PRUNE2, PRXL2C, PSEN2, PSMA1, PSMA2, PSMA4, PSMA7, PSMG1, PSMG3, PSMG4, PSPH, PTAR1, PTBP3, PTGR3, PTK2, PTPN1, PTPN12, PTPN13, PTPN21, PTPRG, PTTG1, PTTG1IP, PUM2, PUS7, PWP1, PXDC1, PYGB, PYROXD2, QKI, QPCT, QRSL1, QTMAN, R3HCC1L, RAB17, RAB20, RAB32, RAB33A, RAB35, RAB5A, RAB5C, RAB8B, RAB9A, RABGEF1, RABL3, RACK1, RAD50, RAD51AP1, RAD52, RALA, RAMAC, RAN, RANBP2, RAP2A, RAPH1, RASA2, RASD1, RASGRP3, RBBP4, RBBP8, RBM48, RCAN1, RCAN2, RCOR3, RECQL, REEP3, RFC2, RFC3, RFC5, RFESD, RFK, RFTN1, RGS2, RHBDD2, RHEB, RHOB, RHOBTB1, RHOBTB3, RHPN2, RICTOR, RIOK1, RIPK2, RIPK4, RMI2, RMND1, RNASEH2B, RNF13, RNF144A, RNF145, RNF4, RNF43, RNF7, RO60, ROBO1, RP9, RPL22, RPL22L1, RPL26L1, RPL27A, RPL35A, RPL38, RPLP0, RPP14, RPS12, RPS23, RPS27L, RPS28, RPSA, RPTOR, RRM2, RRP12, RRP1B, RSBN1L, RSF1, RSL1D1, RTKN2, RTN4, RTN4IP1, RUBCN, RUBCNL, RUNX1, RUNX2, S100A1, S100A13, S100A16, S100A2, S100B, SACS, SAMD8, SAP18, SAR1A, SARAF, SART3, SAT1, SBDS, SCAF4, SCAF8, SCARB1, SCCPDH, SCHIP1, SCLY, SCOC, SCYL2, SDCBP, SDCCAG8, SEC14L1, SEC14L2, SEC31A, SEC61A1, SEC61B, SECISBP2, SECISBP2L, SEMA3A, SEMA5A, SEMA6A, SEMA6D, SENP2, SEPTIN9, SERAC1, SERGEF, SERINC5, SERTAD1, SERTAD2, SERTAD3, SESTD1, SETD4, SETD9, SF3A2, SF3B5, SFMBT2, SFSWAP, SFXN1, SFXN4, SGCD, SGIP1, SGK1, SGK3, SGO1, SGTA, SGTB, SH3BGR, SH3BP5, SH3PXD2B, SH3TC2, SHC1, SHC4, SHOC1, SIAH1, SIK1, SIL1, SIRAL2, SIRT5, SKA3, SKIC3, SKIC8, SKIDA1, SKIL, SLAIN1, SLC11A2, SLC12A2, SLC15A4, SLC16A6, SLC17A5, SLC1A4, SLC20A1, SLC24A1, SLC25A15, SLC25A21, SLC25A28, SLC25A3, SLC25A37, SLC25A38, SLC25A4, SLC25A40, SLC39A6, SLC3A2, SLC44A1, SLC45A4, SLC6A15, SLC7A2, SLC7A5, SLC9D1, SLK, SLU7, SLX4IP, SLX9, SMC2, SMC4, SMC5, SMC6, SMG9, SMIM10L1, SMIM13, SMPD4, SMPDL3A, SMURF1, SNAI2, SNAPC2, SNRNP200, SNRPG, SNX25, SNX29, SNX30, SNX9, SOCS2, SOCS4, SOD2, SON, SOX10, SOX4, SOX6, SP4, SPARC, SPATA13, SPDL1, SPHK1, SPPL2B, SPRY1, SPTSSA, SPTY2D1, SPX, SREBF1, SREK1, SRI, SRSF11, SRSF2, SRSF3, SRSF7, SRSF8, SS18L1, SSBP1, SSBP2, SSH1, SSR1, SSR3, SSU72, ST3GAL4, ST7, ST8SIA4, STARD10, STARD13, STARD7, STAT3, STAT5A, STAT5B, STEAP1B, STK24, STK32B, STN1, STRADB, STRIP1, STX16, STX17, STX2, STX5, STYXL1, SUCLG1, SUCO, SUDS3, SUMF2, SUPT3H, SUPT4H1, SYAP1, SYNDIG1, SYNJ1, TACC1, TACC2, TAF2, TAF6L, TANC1, TBC1D16, TBC1D22A, TBC1D31, TBC1D7, TBL1XR1, TCEAL8, TCEAL9, TCIM, TCP1, TECPR2, TENM3, TENT2, TENT4A, TENT5A, TEX30, TFAP2A, TFB1M, TFB2M, TFRC, TGIF1, THADA, THAP9, THNSL1, THOP1, TIAL1, TIGD4, TIMM13, TIMM22, TIMM44, TIMP2, TIPARP, TK1, TK2, TLCD5, TLE1, TLE6, TM2D2, TM9SF4, TMBIM6, TMCC2, TMEM106B, TMEM127, TMEM14B, TMEM14C, TMEM179B, TMEM209, TMEM223, TMEM234, TMEM237, TMEM242, TMEM243, TMEM248, TMEM60, TMEM87B, TMEM9B, TMF1, TMPO, TMPRSS7, TMSB10, TMTC2, TMTC4, TNFAIP3, TNFRSF19, TNFSF11, TNKS, TNRC18, TOMM22, TOMM7, TOX, TPCN2, TPP2, TPX2, TRA2A, TRA2B, TRAF3IP2, TRAF6, TRAK2, TRAPPC13, TRIB1, TRIB2, TRIM13, TRIM23, TRIM41, TRIM44, TRIM52, TRIM7, TRIP10, TRMT11, TRPM3, TSG101, TSHZ1, TSLIG1, TSLIG3A, TSN, TSPAN11, TSPAN12, TSSC4, TTC13, TTC21A, TTC3, TTC32, TTC8, TTC9C, TTL, TTYH2, TTYH3, TUBA1C, TUBE1, TUT1, TUT7, TXLNA, TYW1, U2AF1, UBAC2, UBALD2, UBC, UBE2H, UBL3, UBTD1, UBTD2, UBXN1, UCHL5, UFSP2, UGCG, UMAD1, UMPS, UNG, UPF3A, UPP1, UQCC3, UQCC5, UQCRQ, URB1, URI1, USF3, USP13, USP3, USP48, USP53, UTP14A, VAV3, VDAC2, VMA22, VPS13A, VPS13C, VPS4B, VPS53, VPS54, VSIG10, VWA1, WASHC5, WBP2, WBP4, WDFY2, WDHD1, WDR20, WDR37, WDR4, WDR43, WIPI1, WNK1, WRNIP1, WSB2, WTAP, WWTR1, XPNPEP1, XPO4, XRCC1, XRCC2, YAE1, YBEY, YBX3, YTHDF3, YWHAG, YWHAH, ZBED8, ZBTB10, ZBTB2, ZBTB20, ZBTB3, ZBTB37, ZBTB5, ZC3H13, ZC3H15, ZC3H6, ZC3H7A, ZC3H8, ZCCHC2, ZCCHC7, ZCCHC9, ZCRB1, ZDHHC17, ZEB2, ZFAND1, ZFAND3, ZFAND5, ZFAT, ZFP36L2, ZFYVE16, ZFYVE27, ZHX1, ZHX2, ZKSCAN1, ZKSCAN3, ZKSCAN5, ZKSCAN8, ZMAT3, ZMIZ1, ZNF148, ZNF165, ZNF195, ZNF22, ZNF428, ZNF444, ZNF503, ZNF557, ZNF576, ZNF655, ZNF669, ZNF703, ZNF713, ZNF77, ZNF787, ZNF789, ZNF839, ZNRF2, ZRSR2, ZSCAN12, ZSCAN16, ZSCAN26, ZSCAN31, ZSCAN5A, ZSCAN9, ZYX, ZZZ3

Column: 41467_2022_29910_MOESM4_ESM.xlsx-Common_HiChIP_targets-Ensembl_ID
Caption: We then used Hi-ChIP profiles to define the direct target genes of each EWSR**1**  Supplementary Data 1
Genes (1466): AAK1, AAMDC, ABCB4, ABCC5, ABHD10, ABHD13, ABHD6, ABT1, ABTB2, ACAP3, ACCS, ACKR3, ACOT9, ACSL1, ACSL3, ACSS1, ACTR3B, ADAM9, ADAMTS1, ADCK5, ADIPOR2, ADNP, ADO, ADRB2, AEBP2, AFDN, AFMID, AGAP3, AGPAT5, AGPS, AGTPBP1, AHCTF1, AHCYL1, AIDA, AIFM1, AIG1, AKAP12, AKAP3, ALG2, ALG8, ALKBH3, ALS2, ALX1, AMOTL1, AMZ2, ANAPC1, ANKHD1, ANKRD13C, ANKRD23, ANKRD28, ANKRD36, ANKRD37, ANKRD39, ANKRD54, ANKRD6, ANP32B, ANXA4, AP1S2, AP3D1, APIP, APLF, APMAP, APOLD1, APOO, APP, ARAP1, ARFIP1, ARHGAP21, ARHGEF12, ARHGEF7, ARID1B, ARID5B, ARL5A, ARL6IP1, ARL6IP5, ARLN, ARPC1A, ARSG, ARSK, ARV1, ASB9, ASH2L, ATAD2, ATAD3A, ATE1, ATF1, ATF3, ATF4, ATG10, ATG16L2, ATG5, ATOSA, ATOX1, ATP1A1, ATP1B3, ATP2C1, ATP5F1C, ATP5F1E, ATP5PF, ATP6V0A1, ATP6V0E1, ATP6V1A, ATP6V1E1, ATP8A1, ATXN1, ATXN7L3B, AUH, AURKAIP1, AVL9, AVPI1, B3GAT3, B3GNT5, BACE2, BAG3, BAG4, BANP, BAZ2B, BBS5, BBS9, BCDIN3D, BCL2, BCL2L1, BCL2L13, BCLAF1, BFAR, BIN3, BIVM, BLOC1S6, BLTP3B, BOD1, BORA, BPHL, BRAF, BRAT1, BRCA2, BROX, BRWD1, BSDC1, BTBD3, BTG1, BTG3, BTN2A1, BTN2A2, BTN3A1, BTN3A2, BTN3A3, BUD31, BZW1, C11orf96, C15orf40, C17orf58, C19orf12, C1orf198, C21orf58, C3orf52, C6orf62, CABLES1, CALD1, CALU, CANX, CAPRIN1, CAPRIN2, CAPZA2, CASP2, CASP8, CAST, CAT, CBR1, CBR3, CBR4, CBX4, CBY1, CCDC71L, CCDC77, CCN3, CCND1, CCNG1, CCNL1, CCR7, CCT6A, CD44, CD46, CD99L2, CDC16, CDC27, CDC42EP3, CDCA7L, CDH19, CDK1, CDK13, CDK5RAP2, CDKAL1, CDKN1B, CDKN2C, CDYL, CEBPZ, CELF2, CENPK, CENPL, CENPW, CEP128, CEP152, CEP170, CEP41, CEP89, CERS4, CFAP298, CFLAR, CHAF1B, CHAMP1, CHCHD2, CHCHD3, CHCHD5, CHD9, CHST10, CHTOP, CIAO1, CINP, CIT, CITED2, CKLF, CKS1B, CKS2, CLCN3, CLDN11, CLDN12, CLDN14, CLDN20, CLEC12B, CLEC2B, CLIP4, CLK1, CLPB, CLPX, CLTRN, CMTM3, CNDP2, CNKSR3, CNOT2, CNP, CNST, COA6, COASY, COG2, COL11A1, COL19A1, COMMD3, COPB1, COPS2, COPS3, COPS4, COPS5, COPS8, COQ8A, CORO1C, COX7A2, COX7B, COXFA4, CPEB2, CPEB4, CPPED1, CPT1A, CRADD, CRCP, CREB3L2, CREBL2, CREBRF, CREM, CROT, CRYBG1, CRYL1, CSKMT, CSNK1A1, CSNK1E, CSPP1, CSRNP1, CSRP2, CSTF2T, CTH, CTNNA1, CTPS1, CTSZ, CUL2, CUL4A, CUX1, CWC15, CXCL12, CYP2U1, CYP4V2, DAB2, DARS2, DAZAP1, DBF4, DCP1B, DCPS, DCT, DCTN5, DCTN6, DCUN1D2, DCUN1D3, DDHD2, DDX11, DDX17, DDX47, DEDD, DENND2B, DEPDC1B, DEPTOR, DERL1, DHRS12, DHX29, DHX36, DHX58, DHX8, DIP2A, DIP2B, DIP2C, DIPK1C, DIPK2A, DIS3, DLGAP5, DMC1, DMD, DMTF1, DNAI4, DNAJA4, DNAJB4, DNAJC1, DNAJC15, DNAJC25, DNAJC7, DNMBP, DOT1L, DPH3, DPM1, DRC8, DRC9, DSEL, DTL, DTWD1, DUSP1, DUSP10, DUSP16, DUSP22, DUSP4, E2F3, E2F7, EAPP, ECT2, EDNRB, EEF2K, EGR1, EHMT1, EID1, EIF1, EIF1B, EIF2AK2, EIF2S3, EIF3A, EIF3B, EIF3E, EIF3I, EIF3L, EIF4EBP1, EIF4H, ELAVL1, ELF2, ELL2, ELP2, ELP3, EMC2, EML6, ENKUR, ENO1, ENOPH1, ENTPD6, ERC1, ERCC4, ERCC5, ERCC6L2, ERF, ERGIC2, ERI2, ERLEC1, ERN1, ERP44, ESR1, ESRRG, ETF1, ETNK1, ETV5, ETV6, EVA1C, EXT1, EYA1, FABP5, FABP7, FADD, FAM133B, FAM149A, FAM167B, FAM217B, FAM227A, FAM227B, FAM229B, FAM3C, FAM50B, FAM53B, FAR2, FARP1, FARSB, FAT1, FBXL3, FBXL7, FBXO11, FBXO16, FBXO31, FBXO38, FBXO48, FBXO5, FBXO7, FBXW11, FBXW7, FDFT1, FEM1C, FERRY3, FGF9, FGFR1, FGFR1OP2, FHOD3, FIGN, FKBP14, FKBP9, FLACC1, FMC1-LUC7L2, FNDC3A, FNDC3B, FOXK1, FOXN2, FOXO1, FOXP2, FRY, FSAF1, FSD1L, FSTL1, FUBP1, FUT8, FYN, FZD3, G3BP1, GAB2, GABARAPL1, GABPA, GABPB1, GADD45B, GALK2, GALNT2, GANAB, GARS1, GART, GAS1, GAS2L3, GCNT2, GEMIN8, GEN1, GET1, GFOD1, GGA1, GGCT, GHDC, GJB2, GLA, GLI3, GLOD4, GNA12, GNAQ, GNAS, GNG7, GNPAT, GOLGA4, GOLT1B, GORASP1, GOT1, GPR108, GPR150, GPR19, GPRC5A, GPRC5B, GRHPR, GRK5, GRPEL2, GSK3B, GSN, GSPT1, GSTK1, GTF2A1, GTF2E1, GTF2H1, GTF2H5, GTF2IRD1, GTPBP1, GTPBP4, GULP1, GUSB, GYG1, GZF1, H1-2, H1-3, H1-4, H1-5, H2AC11, H2AC13, H2AC6, H2BC11, H2BC12, H2BC15, H2BC4, H2BC5, H4C11, H4C3, H4C8, HAS2, HBP1, HCCS, HDAC4, HEBP1, HEG1, HERPUD1, HEY2, HFE, HIF1A, HINT3, HIVEP1, HIVEP2, HLCS, HLTF, HMCN1, HMG20A, HMG20B, HMGN1, HMGN4, HMMR, HNMT, HNRNPA3, HNRNPDL, HNRNPF, HNRNPH1, HNRNPH2, HNRNPUL2, HPS1, HPS3, HPS5, HS1BP3, HSD17B1, HSD17B12, HSDL2, HSF2, HSP90AA1, HSPA4L, HSPA8, HSPA9, HSPB1, HSPH1, HTD2, HUS1, HYCC2, ID1, ID2, ID4, IDH3A, IDI1, IFI35, IFNAR1, IFNGR1, IFT56, IFT70A, IFT70B, IFT80, IFT88, IGDCC4, IGF2BP2, IGF2BP3, IGF2R, IL6R, IL6ST, ILKAP, IMP4, ING3, INTS10, INTS13, INTS14, INTS4, INTS6, INTS7, INVS, IPO8, IQCK, IREB2, IRF2BP2, IRF4, IRGQ, IRS2, IRX3, IRX5, IRX6, ISCA1, ISCU, ITFG2, ITGB8, ITPK1, ITPKB, IVNS1ABP, JAG1, JARID2, JHY, JMJD1C, JMJD6, JOSD1, KANK1, KANSL3, KBTBD11, KBTBD2, KCMF1, KCNAB2, KCTD7, KDM4D, KDM5A, KDSR, KHDRBS3, KIN, KLF12, KLF4, KLF6, KLF9, KLHDC10, KLHDC4, KLHL15, KLHL42, KLHL9, KMT2C, KMT2E, KNOP1, KPNA2, KPNA3, KPNB1, KYNU, LACTB, LAMP1, LARP4, LATS2, LCA5, LCP1, LDHA, LDHB, LDLRAD3, LEPROT, LEPROTL1, LETM2, LGALS3, LGALS3BP, LHFPL2, LIAT1, LIG4, LIMS1, LIN54, LITAF, LMBRD1, LMCD1, LMLN, LMNB1, LMNB2, LMO4, LPIN1, LRCH3, LRPPRC, LRRC40, LRRC58, LRRC63, LRRFIP1, LRRTM2, LSG1, LSM1, LSM5, LSM7, LTO1, LYPLAL1, LYRM1, LYRM2, LYSET, LZTS1, MAD1L1, MAFK, MAGI2, MAGOHB, MAGT1, MALSU1, MALT1, MAML3, MAP1LC3B, MAP2K7, MAP3K14, MAPK1IP1L, MAPKAP1, MARCHF7, MARVELD1, MAST4, MAT2B, MATR3, MBP, MBTPS2, MCM2, MCM3AP, MCPH1, MDFIC, MDH2, MDM4, MED7, MEF2C, MEGF10, MEIS1, MERTK, MET, METTL14, METTL16, METTL23, MFSD11, MGAT5B, MGST2, MID1, MIER1, MIMS2, MIPEP, MIPOL1, MITF, MKKS, MKLN1, MKS1, MLPH, MMP16, MMS19, MN1, MND1, MNT, MOAP1, MOCS3, MOK, MORC3, MORF4L2, MPC1, MRPL13, MRPL18, MRPL20, MRPL32, MRPL39, MRPS33, MRPS35, MRS2, MSH6, MSI2, MTA2, MTAP, MTBP, MTFP1, MTHFD1L, MTHFSD, MTO1, MTREX, MTRF1L, MX1, MXI1, MYC, MYCBP2, MYL12B, MYLIP, MYNN, MZT1, MZT2B, N4BP1, N4BP2L2, NAA15, NAA35, NAA50, NAGLU, NAMPT, NAP1L4, NAPEPLD, NARS1, NAT10, NAV2, NCAPH, NCKAP5L, NCOA7, NDUFA7, NDUFA9, NDUFAF7, NDUFB3, NDUFB4, NDUFC1, NDUFC2, NDUFV3, NEDD4L, NEDD9, NEK3, NELFA, NELFCD, NFE2L2, NFIL3, NHSL1, NIF3L1, NIPSNAP2, NIPSNAP3A, NKIRAS2, NLGN1, NLK, NLN, NOL11, NOL7, NPEPPS, NQO2, NR4A2, NRP2, NSD2, NSD3, NSMAF, NSMCE2, NT5C3A, NT5DC2, NUDCD2, NUDT1, NUDT15, NUDT19, NUP153, NUP42, NUP50, OAZ1, OCA2, ODC1, ONECUT1, ORC2, ORC5, OSBPL11, OSBPL8, OSBPL9, OSTC, OXNAD1, OXR1, PABIR1, PAFAH1B1, PAIP2, PAK1IP1, PALB2, PANK3, PARN, PARP1, PARP11, PARP8, PARVB, PAXBP1, PBK, PBX3, PCID2, PCM1, PCMT1, PCNT, PCYOX1L, PDAP1, PDCL3, PDE3A, PDE4B, PDE4D, PDHX, PDLIM3, PDXDC1, PDXP, PEAK1, PEBP1, PELI1, PEMT, PERP, PEX1, PFDN1, PGAM1, PHC3, PHF21B, PHIP, PHLDA1, PHLPP1, PHTF2, PIBF1, PICK1, PIGA, PIGC, PIGP, PIK3R1, PIK3R4, PINLYP, PIP4K2A, PIR, PKIB, PKNOX1, PKP4, PLA2G6, PLAAT1, PLAT, PLD1, PLEKHA8, PLEKHH3, PLEKHJ1, PLK1, PLK2, PLOD2, PLP1, PNN, POGLUT2, POLR1B, POLR1F, POLR2G, POLR3A, POR, PPA1, PPARGC1A, PPFIBP1, PPHLN1, PPIL3, PPM1B, PPP1CB, PPP1R12A, PPP1R15B, PPP1R21, PPP1R3B, PPP2R5E, PPWD1, PRDM15, PRDM5, PRDX3, PREP, PRICKLE2, PRKAB1, PRKAR1A, PRKCI, PRKCQ, PRMT2, PRP4K, PRPSAP1, PRTFDC1, PRUNE2, PRXL2C, PSEN2, PSMA1, PSMA4, PSMA7, PSMG1, PSMG3, PSMG4, PSPH, PTAR1, PTBP3, PTGR3, PTK2, PTPN1, PTPN12, PTPN13, PTPN21, PTPRG, PTTG1, PTTG1IP, PUM2, PUS7, PWP1, PXDC1, PYGB, PYROXD2, QKI, QPCT, QRSL1, QTMAN, R3HCC1L, RAB17, RAB20, RAB32, RAB33A, RAB35, RAB5A, RAB5C, RAB8B, RAB9A, RABGEF1, RABL3, RAD50, RAD51AP1, RAD52, RALA, RAMAC, RAN, RANBP2, RAP2A, RAPH1, RASA2, RASD1, RASGRP3, RBBP4, RBBP8, RBM48, RCAN1, RCAN2, RCOR3, RECQL, REEP3, RFC2, RFC3, RFC5, RFESD, RFK, RFTN1, RGS2, RHBDD2, RHEB, RHOB, RHOBTB1, RHOBTB3, RHPN2, RICTOR, RIOK1, RIPK2, RIPK4, RMI2, RMND1, RNASEH2B, RNF13, RNF144A, RNF145, RNF4, RNF43, RNF7, RO60, ROBO1, RP9, RPL22, RPL22L1, RPL26L1, RPL27A, RPL35A, RPL38, RPLP0, RPS12, RPS23, RPS27L, RPS28, RPSA, RPTOR, RRM2, RRP12, RRP1B, RSBN1L, RSF1, RSL1D1, RTKN2, RTN4, RTN4IP1, RUBCNL, RUNX1, RUNX2, S100A1, S100A13, S100A16, S100B, SACS, SAMD8, SAP18, SAR1A, SART3, SAT1, SBDS, SCAF4, SCAF8, SCARB1, SCCPDH, SCHIP1, SCLY, SCOC, SCYL2, SDCBP, SDCCAG8, SEC14L1, SEC14L2, SEC31A, SEC61A1, SEC61B, SECISBP2, SECISBP2L, SEMA3A, SEMA5A, SEMA6A, SEMA6D, SENP2, SEPTIN9, SERAC1, SERGEF, SERINC5, SERTAD1, SERTAD2, SERTAD3, SESTD1, SETD4, SETD9, SF3A2, SF3B5, SFMBT2, SFSWAP, SFXN1, SFXN4, SGCD, SGIP1, SGK1, SGK3, SGTA, SGTB, SH3BGR, SH3BP5, SH3PXD2B, SH3TC2, SHC1, SHC4, SIAH1, SIK1, SIL1, SIRAL2, SIRT5, SKA3, SKIC3, SKIC8, SKIL, SLAIN1, SLC11A2, SLC12A2, SLC15A4, SLC16A6, SLC17A5, SLC1A4, SLC20A1, SLC24A1, SLC25A15, SLC25A21, SLC25A28, SLC25A3, SLC25A37, SLC25A38, SLC25A4, SLC25A40, SLC39A6, SLC3A2, SLC44A1, SLC45A4, SLC6A15, SLC7A2, SLC7A5, SLC9D1, SLK, SLU7, SLX4IP, SLX9, SMC2, SMC4, SMC5, SMC6, SMG9, SMIM13, SMPD4, SMPDL3A, SMURF1, SNAI2, SNAPC2, SNRNP200, SNRPG, SNX25, SNX29, SNX30, SNX9, SOCS2, SOCS4, SON, SOX10, SOX4, SOX6, SP4, SPARC, SPATA13, SPDL1, SPHK1, SPPL2B, SPRY1, SPTSSA, SPTY2D1, SREBF1, SREK1, SRI, SRSF11, SRSF2, SRSF3, SRSF7, SS18L1, SSBP1, SSBP2, SSH1, SSR1, SSR3, SSU72, ST3GAL4, ST7, ST8SIA4, STARD10, STARD13, STARD7, STAT3, STAT5A, STAT5B, STEAP1B, STK24, STK32B, STN1, STRADB, STRIP1, STX16, STX17, STX2, STX5, STYXL1, SUCLG1, SUCO, SUDS3, SUMF2, SUPT3H, SUPT4H1, SYAP1, SYNDIG1, SYNJ1, TACC1, TACC2, TAF2, TAF6L, TANC1, TBC1D16, TBC1D22A, TBC1D31, TBL1XR1, TCEAL8, TCIM, TCP1, TECPR2, TENM3, TENT2, TENT4A, TENT5A, TEX30, TFAP2A, TFB1M, TFB2M, TFRC, TGIF1, THADA, THAP9, THNSL1, THOP1, TIAL1, TIGD4, TIMM13, TIMM22, TIMM44, TIMP2, TIPARP, TK1, TK2, TLCD5, TLE1, TLE6, TM2D2, TM9SF4, TMBIM6, TMCC2, TMEM106B, TMEM127, TMEM14B, TMEM14C, TMEM179B, TMEM209, TMEM223, TMEM234, TMEM237, TMEM242, TMEM243, TMEM248, TMEM60, TMEM87B, TMEM9B, TMF1, TMPO, TMSB10, TMTC2, TMTC4, TNFAIP3, TNFRSF19, TNKS, TNRC18, TOMM22, TOMM7, TOX, TPCN2, TPP2, TPX2, TRA2A, TRA2B, TRAF3IP2, TRAF6, TRAK2, TRAPPC13, TRIB1, TRIB2, TRIM13, TRIM23, TRIM41, TRIM44, TRIM52, TRIP10, TRMT11, TRPM3, TSG101, TSHZ1, TSLIG1, TSLIG3A, TSN, TSPAN11, TSPAN12, TSSC4, TTC13, TTC21A, TTC3, TTC32, TTC8, TTC9C, TTL, TTYH2, TTYH3, TUBA1C, TUBE1, TUT1, TUT7, TXLNA, TYW1, U2AF1, UBAC2, UBALD2, UBC, UBE2H, UBL3, UBTD1, UBTD2, UBXN1, UCHL5, UFSP2, UGCG, UMPS, UNG, UPF3A, UPP1, UQCC5, UQCRQ, URB1, URI1, USP13, USP3, USP48, USP53, UTP14A, VAV3, VDAC2, VMA22, VPS13A, VPS13C, VPS4B, VPS53, VPS54, VSIG10, VWA1, WASHC5, WBP2, WBP4, WDFY2, WDHD1, WDR20, WDR37, WDR4, WDR43, WIPI1, WNK1, WRNIP1, WSB2, WTAP, WWTR1, XPNPEP1, XPO4, XRCC1, XRCC2, YAE1, YBEY, YBX3, YTHDF3, YWHAG, YWHAH, ZBTB10, ZBTB2, ZBTB20, ZBTB3, ZBTB37, ZBTB5, ZC3H13, ZC3H15, ZC3H6, ZC3H7A, ZC3H8, ZCCHC2, ZCCHC7, ZCCHC9, ZCRB1, ZDHHC17, ZEB2, ZFAND1, ZFAND3, ZFAND5, ZFAT, ZFP36L2, ZFYVE16, ZFYVE27, ZHX1, ZHX2, ZKSCAN1, ZKSCAN3, ZKSCAN5, ZKSCAN8, ZMAT3, ZMIZ1, ZNF148, ZNF165, ZNF195, ZNF22, ZNF428, ZNF444, ZNF503, ZNF557, ZNF576, ZNF655, ZNF669, ZNF703, ZNF713, ZNF77, ZNF787, ZNF789, ZNF839, ZNRF2, ZRSR2, ZSCAN12, ZSCAN16, ZSCAN31, ZSCAN5A, ZSCAN9, ZYX, ZZZ3
